Source: Rummagene, which extracts columns of genes from supplementary tables. Genes are given as human symbols even where the study used another organism, and not in the table's order.

Genes (6): KMT2C DNMT3B KAT7 HDAC2 KDM5B HDAC6
Column: srep45907.nxml--Gene
Caption: was not modified in any of the groups [F(2,39) = 0.3391, p = 0.7145] (**Table 3**)  Long-lasting effect of chronic social defeat stress and chronic agomelatine on histone acetylation/methylation and DNA methylation modifying enzymes mRNA expression in the hippocampusMYST2HDAC2HDAC6MLL3KDM5BDNMT3BGADD

Paper: PMC5379201
